Source: Rummagene, which extracts columns of genes from supplementary tables. Genes are given as human symbols even where the study used another organism, and not in the table's order.

Genes (10): C1GALT1 OAS2 PRF1 GAPDH KIF2C BST2 GBP1 CDK1 KIF20A BUB1
Column: 41388_2020_1178_MOESM1_ESM.docx-0-Gene
Caption: regulated by O-glycosylation in various cancers [10, 11, 36, 37]. Consistently, we found that C1G**A**  Supplementary Tables

Paper: PMC7098884
